Gene lists read by software from the paper's tables and supplementary files (Rummagene). Names were converted to human gene symbols, whatever the organism studied; row order is not kept.

Genes (5): TP53 GNAS RNF43 SMAD4 KRAS
Column: v1.xml-Table_1-Driver_Gene

Paper: PMC6352734
